Paper: PMC9972733
Source: Rummagene, which extracts columns of genes from supplementary tables. Genes are given as human symbols even where the study used another organism, and not in the table's order.

Column: 13148_2023_Article_1444.nxml--Closest_gene
Caption: identified as a significant mediator of the association between PM10 and cognitive development (Table **3**)  Gene-based high-dimensional mediation analysis for the association between PM10 (exposure), DNAm (mediator) and neurodevelopment (outcome) using gHMARaw p-valueA. Significant mediation for the primary outcome (cognitive domain) and cross-validation across domainsGOPCRP11-74K11.1DYRK1ARNMTB. Significant mediation for the secondary outcomes (other domains) and cross-validation across domainsDCAF13TNNTAL1AC011648.1SPINK2
Genes (7): DCAF13, DYRK1A, GOPC, RNMT, SPINK2, TAL1, TNN

Column: 13148_2023_1444_MOESM2_ESM.xlsx-Table_S1_DACT_Cognitive-Unnamed_3; 13148_2023_1444_MOESM2_ESM.xlsx-Table_S6_CMA_Cognitive-Unnamed_3; 13148_2023_1444_MOESM2_ESM.xlsx-Table_S16_CMA_HIV_Sensan_Cog-UCSC_RefGene_Name
Caption: After BH FDR adjustment for multiple testing, DACT identified a total of 1**2**  Additional file 2: Tables S1–S30. Tables showcasing HDMA results, CMA results, and findings at each step of the analysis pipeline
Genes (21): ARID3B, BTD, CORO6, DAPL1, GJA3, HEXIM2, HLA-DRA, IFNGR1, IPO13, KCNE4, LONP2, LRRC37B, LRRK1, MORC3, NEU1, NFYB, NT5C, SLX9, SPIRE2, ST6GALNAC2, ZNF154

Column: 13148_2023_1444_MOESM2_ESM.xlsx-Table_S1_DACT_Cognitive-Unnamed_4; 13148_2023_1444_MOESM2_ESM.xlsx-Table_S6_CMA_Cognitive-Unnamed_4; 13148_2023_1444_MOESM2_ESM.xlsx-Table_S16_CMA_HIV_Sensan_Cog-NearestGene
Genes (29): ABCC11, ARID3B, BTD, CDH1, CLCN7, CNKSR1, CORO6, DAPL1, GJA3, HEXIM2, HLA-DRA, IFNGR1, KCNC3, KCNE4, LINGO3, LRRC37B, LRRK1, MDFIC, NEU1, NFYB, NT5C, PRRG2, RPAIN, SLX9, SPIRE2, ST6GALNAC2, TANC1, ZNF438, ZNF551

Column: 13148_2023_1444_MOESM2_ESM.xlsx-Table_S2_DACT_Genadap-Unnamed_4; 13148_2023_1444_MOESM2_ESM.xlsx-Table_S7_CMA_Genadap-Unnamed_4; 13148_2023_1444_MOESM2_ESM.xlsx-Table_S17_CMA_HIV_Sensan_Gen-NearestGene
Genes (29): AMER2, APOE, CCDC124, CDSN, CFAP73, COL9A3, FBXO9, GTF2IRD2, HOXB6, ICAM5, LINGO3, MAP4K2, MKI67, MTPAP, NIPSNAP3A, NOXO1, ONECUT2, PRDM8, RADIL, SHISA2, SLC12A7, SLC16A10, SPHK1, ST6GALNAC6, TBCC, TMEM235, TRAPPC9, ZFP2, ZNF783

Column: 13148_2023_1444_MOESM2_ESM.xlsx-Table_S3_DACT_Language-Unnamed_4; 13148_2023_1444_MOESM2_ESM.xlsx-Table_S8_CMA_Language-Unnamed_4; 13148_2023_1444_MOESM2_ESM.xlsx-Table_S18_CMA_HIV_Sensan_Lan-NearestGene
Genes (36): ALX4, ANGPTL6, APBB2, APOE, CCDC124, CDC50A, CDK5RAP2, CDSN, CEP170B, CFAP96, CNKSR1, COL9A3, CRTC2, CYB5R1, DTX1, FBRSL1, GALNT16, GBA1, IGSF21, LRP8, MAP4K2, MFAP3, MLST8, NEURL1, NFATC1, NUS1, PGAP2, PIK3IP1, RBSN, SAMD11, SHD, TGFBR3, TNFSF9, USP45, WDR18, ZNF551

Column: 13148_2023_1444_MOESM2_ESM.xlsx-Table_S4_DACT_Motor-Unnamed_3; 13148_2023_1444_MOESM2_ESM.xlsx-Table_S9_CMA_Motor-Unnamed_3; 13148_2023_1444_MOESM2_ESM.xlsx-Table_S19_CMA_HIV_Sensan_Mot-UCSC_RefGene_Name
Genes (6): DIP2C, EIPR1, GZMB, HUS1, TMPRSS6, WDR90

Column: 13148_2023_1444_MOESM2_ESM.xlsx-Table_S4_DACT_Motor-Unnamed_4; 13148_2023_1444_MOESM2_ESM.xlsx-Table_S9_CMA_Motor-Unnamed_4; 13148_2023_1444_MOESM2_ESM.xlsx-Table_S19_CMA_HIV_Sensan_Mot-NearestGene
Genes (11): BARHL2, CD209, CDSN, DIP2C, EIPR1, GZMB, HUS1, PPP1R37, PTPRN2, TMPRSS6, WDR90

Column: 13148_2023_1444_MOESM2_ESM.xlsx-Table_S10_HIMA_Cognitive-Unnamed_11
Genes (9): ATP13A3, CNGB1, DNAH11, FRY, LRRK1, MBOAT2, NHLRC4, SUV39H2, TTC23L

Column: 13148_2023_1444_MOESM2_ESM.xlsx-Table_S10_HIMA_Cognitive-Unnamed_12
Genes (12): AFDN, ATP13A3, CASZ1, CNGB1, DNAH11, GCSH, GRM1, IMMT, KRT18, LRRK1, MBOAT2, PIGQ

Column: 13148_2023_1444_MOESM2_ESM.xlsx-Table_S11_HIMA_Genadap-Unnamed_12
Genes (9): CFAP61, CHI3L2, HOXB6, OR51E1, PIGG, RIPK1, ROR1, TBCD, YPEL1

Column: 13148_2023_1444_MOESM2_ESM.xlsx-Table_S12_HIMA_Language-Unnamed_11
Genes (8): ARHGAP35, GALNT9, MEGF6, SIK1, SLC25A10, TMEM161A, ZBTB9, ZNF354C

Column: 13148_2023_1444_MOESM2_ESM.xlsx-Table_S12_HIMA_Language-Unnamed_12
Genes (14): ARHGAP35, CPXM1, GALNT9, LPCAT2, MARK4, MEGF6, MTFR2, SIK1, SLC25A10, SOD3, SYNGAP1, TMEM161A, TMEM247, ZNF354C

Column: 13148_2023_1444_MOESM2_ESM.xlsx-Table_S13_HIMA_Motor-Unnamed_11
Genes (10): ADCY2, ARL6IP5, CPXM1, CRKL, QTGAL, RASA3, SETBP1, TNRC18, USP22, VWF

Column: 13148_2023_1444_MOESM2_ESM.xlsx-Table_S13_HIMA_Motor-Unnamed_12
Genes (13): ADCY2, ARL6IP5, CPXM1, CRKL, EPB42, ERCC1, QTGAL, RASA3, SETBP1, TNRC18, USP22, VWF, ZNF583

Column: 13148_2023_1444_MOESM2_ESM.xlsx-Table_S18_CMA_HIV_Sensan_Lan-UCSC_RefGene_Name
Genes (20): ALX4, ANGPTL6, APOE, COL9A3, CRTC2, CYB5R1, DTX1, FBRSL1, GALNT10, IGSF21, MAP4K2, MLST8, NEURL1, NUS1, PRKCQ, RBSN, SAMD11, TGFBR3, USP45, ZNF154

Column: 13148_2023_1444_MOESM2_ESM.xlsx-Table_S23_gHMA_Motor-Unnamed_4
Genes (5): DCAF13, GOPC, SPINK2, TAL1, TNN

Column: 13148_2023_1444_MOESM2_ESM.xlsx-Table_S24_gHMA_MatHIV_Sensan-Closest_Gene
Genes (23): ACP2, ANKAR, CFAP410, CRB1, FIRRM, GUCY1A1, HCN2, MFAP1, MPHOSPH6, OR12D2, OR2L13, PROS1, RNH1, SCT, SPAG1, SPAG8, SPRING1, STAT1, SYCE1, SYTL3, TIMCC, ZMYM1, ZNF317
